Paper: PMC6722899
Source: Rummagene, which extracts columns of genes from supplementary tables. Genes are given as human symbols even where the study used another organism, and not in the table's order.

Column: FEB4-9-1521.nxml--Unnamed_5
Caption: circular isoforms, only eight circRNA had some complementary sequences near the splice sites (Table **6**)  Complementary sequences surrounding splice sites of circRNASequence 1HaAPN1C2C3C4C5C6C7C8C9C10C11C12C13C14HaAPN3
Genes (5): C2, C3, C4A, C5, C6

Column: FEB4-9-1521.nxml--Gene
Genes (9): C12orf57, C2, C3, C4A, C5, C6, C7, C9, SUPT20H
